Source: Rummagene, which extracts columns of genes from supplementary tables. Genes are given as human symbols even where the study used another organism, and not in the table's order.

Genes (1062): HECW1, CYP2W1, JAKMIP1, ZBTB7B, ARID5A, SLC14A2, TBC1D2, CLASP1, HMCN2, VPS13B, ZNF526, FANCE, NDUFB7, USP42, BAHCC1, GGA1, GTPBP1, CACNA1B, TRPC1, OPLAH, PLEKHG3, ARAP1, UHRF2, IL16, NPAS2, PADI3, MGMT, CFAP47, KRABD3, CIZ1, ZMYND15, CCDC138, ELP1, VPS13A, REXO4, CNPPD1, PLEKHG2, RIC8B, OCA2, ITSN1, UCK2, RNF10, ELAC2, SLC13A1, CAMSAP3, PSMB11, ATP6V0E1, RBCK1, SPTBN5, JMY, PDX1, MFAP2, ALDH4A1, JAKMIP3, NCKAP5L, PNLDC1, SLC2A10, ESPN, TEKT2, MICU3, DEPDC5, KIF19, NEO1, HHIPL1, TMC4, LRRN4, INS, MAP1A, KNDC1, BTBD2, CDC20, AKNA, RAB33A, FBXL14, GLB1, SSBP4, PRR7, UBE2Q2, PPP2R1B, LPAR3, PCNT, MYH15, NKX2-5, FSCN2, THEMIS, GRM6, ADCK2, PYY, MT-ND2, TBC1D19, GPC2, BNIP5, ADAMTS7, SNX14, TIMM13, DEF6, SH2D3A, VSIG4, TLN2, MYCBP2, PLAUR, UBXN2B, CEBPZ, RAB32, UVRAG, KDM4B, CLPX, USP54, SLC34A1, ROGDI, CLIP2, PTBP1, COG5, EPS8L1, ARPC5, SLITRK5, MT-ND4L, AIRE, CARTPT, DOP1A, STRIP2, HSD17B14, TMC6, DCLRE1A, PLA2G6, TFPT, MTCH2, HOXC9, RELB, CEL, SNED1, ARHGAP22, ADCY7, DPY19L3, MTR, DNAH6, ABTB3, DOCK5, ACAP1, FAM50B, PHOX2B, PENK, IGSF9B, TBXT, HYCC1, AP3B1, GGA2, NLRP5, RAPGEF5, TSLIG1, KLF9, SCARF2, UBA5, CHRNE, PDE4A, ORC3, COL5A3, XYLT1, SMO, FBXO28, DBP, PAOX, ALS2, GGACT, COL16A1, CLDN15, ZNF746, R3HCC1, USP24, SLC26A5, COPA, VIM, CBFA2T2, TMEM62, ZNF366, HGFAC, CCDC39, KLHDC10, TCIRG1, CMKLR1, SHROOM2, TCEA2, SMAD6, NPFFR2, RTP2, C2orf69, GCKR, INSM2, CDH22, OTP, CIMAP1B, PRCP, PTPN13, NUP54, RAB11FIP1, KCP, LRFN1, CCDC197, TNFRSF13B, ZFR, LRCH2, ADGRD2, TIGD3, ZBED11, FRMD4A, PCED1B, KY, RPS6KA4, TNFAIP2, CAMK2B, DHX33, MLLT6, LUC7L3, SKOR1, FIZ1, DLEC1, RAN, JPH2, RSPH6A, SATB1, KLHL40, LVRN, ABAT, NFIX, ARL4C, TTC21A, RP1L1, KCNS1, SCARB1, COL4A2, DNAH7, STRA8, BOD1L1, PLCD3, GEMIN5, CD74, B3GNT6, TSPAN3, RLIG1, VPS9D1, NKX2-1, ZNF292, HEYL, OGN, EIF2B5, HDAC6, DPP7, ZNF341, CENPM, ZSWIM8, OBSCN, CUL4A, PTPN18, CCT2, ATP2A2, RAB24, KIF22, NUMBL, COQ8A, ABHD18, ZNF512B, KCNH3, CCDC88A, TICAM1, CLIP4, TMEM245, GPR137B, GRIP1, KIF1A, EFEMP1, ZBTB45, LCN1, DTX3L, LMO3, HOXB2, ZNF496, SNTB2, OPRD1, HOXB8, B4GALT6, MN1, EMILIN3, STT3B, KLK15, SLC66A2, PLCB3, SLC19A1, PCLO, SH3TC1, IZUMO2, ADRM1, GGT7, STAC2, AMFR, EVPL, KCNA7, LAG3, RECQL, RILP, IFT57, FGF8, OTC, ZYX, AUTS2, NRGN, ARHGEF37, ECEL1, HJURP, TMEM132A, COG7, PEG10, COA7, TPP1, EMILIN2, ABCC3, AKAP17A, ZNF629, RSPH9, FLT4, MBD6, PKP1, NLGN2, ABCB10, DNM1, PCDH8, XRN2, TRIO, SMTNL2, MAP3K4, LMNB1, AP1M1, ABCG5, LRWD1, SPEM2, SIX6, TMEM147, HAPSTR1, TNFRSF25, HNRNPA3, HERC3, SOX11, HMGB2, HEPACAM, SART1, CFAP73, ADCY5, SIGIRR, GRIK3, EFHC2, CCBE1, FBRSL1, MOCS3, DLK1, PSPN, GSX1, DALRD3, HTRA3, IRF2BPL, HMCN1, SYNE3, INTS15, RIPPLY3, POF1B, CIAO2A, ENOSF1, PPP1R37, BCO1, DOCK3, CELSR1, ATP2B1, ZAP70, SUGCT, GPRIN1, NPHS1, NABP1, ABCB7, VCPKMT, KCNAB2, EGR4, C1QL3, EBNA1BP2, NEDD9, CD5, FGA, CFAP91, SLC67A2, P4HTM, FGFR4, PHC1, NPC1, FAHD1, SON, NARS1, PYCR3, BCLAF1, NEFM, LONRF3, ASAP3, RAMP1, SLC16A11, ASTE1, ZSWIM9, PDE3B, GPI, CEP152, ELP2, MED22, MEGF11, RNPEP, IL12A, COL7A1, NCF1, E2F2, HUWE1, CLK3, ZBTB46, CACNA1E, ETHE1, TSC1, UPF2, RADIL, TEX9, ROPN1L, SRCIN1, KLC3, HOXD13, HOXB5, AGPS, SLC60A1, WDPCP, ADPGK, GPR55, YJEFN3, PTPN3, KDM5A, SYNRG, UBTF, KLHDC9, CIB1, JAK3, SLC8A2, CSMD3, ZBTB32, RIN1, PSMD7, CFAP410, NUBP2, NEU2, ZNF281, FAM185A, RUNDC3A, GDAP1L1, NT5DC2, SCRIB, MAN1A2, UBE2M, CHRNA2, KIF5A, ABTB2, HS3ST3A1, NCOR2, ACSS3, TCHP, FMN2, PCDH19, PTGER2, RRP8, BTBD19, LRIT1, CSPP1, TNS2, CEP170B, LSG1, COL1A1, DDX51, ESPL1, CAND1, LONP1, TMEM161B, RAB8B, SNAPC4, ODR4, ADAM19, ALDH1L2, RYR1, TNIP2, NFRKB, KIF13B, ADAMTS14, CTF1, KCNK4, SIPA1, METRN, ESPNL, ARID1A, PATL1, PPP1R26, NEK4, EFS, SLC9C2, TOMM34, ZWILCH, NISCH, ZMIZ2, CHRDL2, ABCF1, CCM2L, FREM3, PPFIA2, ZCCHC2, RAB42, PIEZO1, FAAH, INTS1, WDR74, HIF1A, ENPEP, KRT75, BRF2, CDH26, PPL, MPL, FOXH1, RNF139, NPBWR1, NAP1L5, ITGAD, ATP2A3, ZBTB4, MAPK4, JPH3, RIN2, VPS39, NDUFAF5, SLC28A1, RASEF, GLTP, PRKCD, COP1, HMX2, HOXA11, DYNC1H1, CARD11, PCDH17, FIP1L1, MAFB, SMARCA2, NOS3, INAVA, HELLS, PLBD2, COPS7A, SYT7, RBM10, WDFY1, TRADD, DBNL, HELB, NUPR2, PGAP4, SOX9, TRPC3, TRIM8, ARMH4, EPB41L2, SEMA4F, MSH2, MTSS2, PSAT1, CUBN, PAX9, RNF145, RPL8, ACTL7A, PRKAG2, SPATA2L, KLHL4, YTHDF1, SFI1, SIX5, DOK5, LRRC26, IGFBP3, TENT2, ITPRID2, DIAPH1, ITPR2, ADGRG1, EPC2, STAT4, RAX, SLC32A1, IBTK, MEN1, KEAP1, SAMD15, GDPD4, ELAVL3, MPP1, TMPRSS9, ENPP7, CPNE1, FSCN1, TNKS, SYNCRIP, COL28A1, GRIFIN, RALGPS1, CCDC88C, MRTO4, GADD45G, ATOSA, TTC17, NPFFR1, DOT1L, FBXL16, RBM26, M1AP, PDK2, FANCM, ELSPBP1, ABCG4, ABHD17A, CACNA1A, ITPRID1, ACP3, NMT2, MARK4, RNF7, NCOR1, ADAM33, SLC23A3, ZZEF1, DOP1B, HTR1A, NOVA2, MRPS28, SHANK3, CYTL1, BMPR2, EDIL3, SLC12A2, AKAP8L, SPNS2, ARHGEF12, SPRYD7, GTF2H1, KANK4, SDK1, TAOK2, RTKN2, KIAA2013, IDNK, NTN5, PRX, ZNF35, MKNK2, BIRC6, SCN4A, INF2, MAN2B2, HACD2, CDON, CD82, PTPRQ, COL18A1, ASB16, MSC, PLAC9, MAP10, PROP1, RANBP2, CSNK1G2, ZNF274, HYI, KLHL42, CPZ, UBR3, COL5A1, ACP7, LPCAT3, YIPF3, NOC4L, PSMD3, SYNE4, SYTL2, DHH, DRAM1, ADARB2, LIPT2, NRP1, MCOLN1, E2F4, PRR14, ULK1, C4orf17, RASSF1, PDCD2, PRXL2B, TTL, AQP3, DACT2, KLC2, FOXP4, PLVAP, AGAP2, KIF25, PREX2, NWD2, PTPN21, CNTNAP4, VAT1, DLGAP3, CTLA4, MERTK, FGD5, TMEM35B, CWH43, IRX2, SOST, BLOC1S5, MYO1H, CACNA1F, NT5DC1, HMGCLL1, CCDC107, MCOLN2, PDLIM7, KIAA1671, PBX2, HECTD3, KIFC1, TTC9, CHGB, UBQLN1, MYO5A, RPS19, TP53BP2, FBRS, DNAJC30, DNAJC10, NSMCE3, ZEB2, FSTL4, FAM194C, FBN2, ATP6V1C2, CACNA1H, DUSP2, FITM1, CD83, ARHGAP26, FBXO10, GBX2, FKBP7, KLF4, AFAP1L1, MROH2A, NAV1, PDGFRL, NES, ARF6, ESR1, UBXN6, USH2A, DHX37, TRIM35, CDR2L, CSTF2, CIC, FGF20, NAA25, ADAMTS3, CLPP, TBC1D32, PRKAB2, TRMT44, SIGLEC15, KRT72, TCF25, CC2D1A, TLN1, NCKIPSD, USPL1, PPM1M, PAPOLG, PRKCB, FBLIM1, SP6, ZNF26, TNRC6A, DOHH, IL12RB1, CA13, SCYL3, ACACA, ITGAX, ADCYAP1, SYNM, SOWAHA, RAPGEF4, GNS, KCTD5, APBB1IP, WDR46, FMNL1, SHANK2, ETFA, PCMTD2, CAPN1, PKD2, PGF, AFF1, HECTD1, SOX6, BTBD7, KHDRBS3, FRMD7, TYK2, B4GALNT4, CLTB, HSDL1, ATP4A, ZNF219, MEGF8, FOXP3, PAX8, NIBAN3, SPTBN4, FES, MED9, NSUN5, ABCA4, MAP3K1, POLA1, FLAD1, POLR1G, CAPN15, CRACDL, PPM1H, CPD, MINAR1, AOC2, EMC9, SMPD3, PLEC, TECPR1, CACNA1I, MED13, SCG2, ACTR5, RFXAP, OLFM1, PPP4R3B, TRPC4AP, FLNC, HOXC10, F3, PRIMPOL, MON1B, NAT10, DIAPH2, STX12, CMAS, OGFOD2, MELTF, NBN, ADAMTS4, ZNF648, PANK2, NRG4, TMEM64, INA, PCDH1, NALF2, ZNF503, TOP3A, ABO, MYO15A, TBX4, RTCA, NSF, TJP3, MCM3AP, NUCLEOLIN, FER1L5, TRIM33, RPL10A, DDX55, POMGNT1, NIPA1, RTN4RL2, RNF213, KCNH4, HOXD9, PCDHB1, NEK5, RHOV, P2RY1, DHX15, ZNF229, NTAN1, SURF2, LTBP4, SLC7A6, DMAC2L, EDA, CCDC110, CTDNEP1, UTRN, CDC37, DNAAF5, LTBP3, MTMR8, FLRT1, AGO2, PTDSS2, SEL1L, DACT3, GRIN3A, GALC, MROH1, RABGAP1, HSPG2, TMIGD2, CFAP45, NRXN2, ATP11C, DSP, PTPRM, DRC11, CYC1, GHDC, SOCS1, HSPA4, CAMKV, RBM45, DICER1, DGAT1, NPAT, EIF3G, IGF2, DCTN4, IARS2, VPS26B, GPR62, ACACB, RASIP1, THSD7A, SEMA4B, LRFN3, NXN, QSOX1, UBE3C, DYRK1A, HTR7, SH2B2, ADAMTS10, UNC45A, ERCC6L, MAP7D1, ISL1, DRD5, HAND2, MIMS2, KLHL17, S100G, MOXD1, MYH7B, SOX10, CHTF18, NAGPA, AFAP1, CDHR5, WNT9A, WNT3A, LAMC1, SYCP2, UBTD1, RSF1, LPAR1, SETD5, PARG, FOXA2, PRSS16, ETNK2, IFIT5, SLC25A45, FBXO46, TXNDC11, SMAD3, NIBAN2, SAMD4B, PIK3C2A, TADA2B, BRIP1, ZFHX4, BRIX1, SPAG16, TMEM87A, RELT, ARSB, FA2H, GPR137C, GAS2L1, DVL1, MATN1, FBLN2, KIF26A, KIRREL1, PTPDC1, FHIP2A, IFIT1, AMDHD1, KCNN1, SREBF1, FERRY3, STON2, PRMT9, FAT1, NKAP, TMEM130, WNK2, PHRF1, VPS13D, AP3B2, PGLS, VPS51, SEMA5B, TPO, SRD5A3, ITFG1, NHERF1, ETV4, DUSP6, MRPS30, LAMA5, DHX58, BCL2L12, IQCN, SLC15A3, SRRM3, ASCL4, USP19, CDH20, FGFRL1, DUSP8, NAPRT, HIPK4, PPP2R5B, RNFT2, HERC6, HAPLN4, PLEKHH1, AGA, TTLL10, RANBP9, ZNF608, SNTB1, RWDD3, FLII, EPHA5
Column: 41598_2019_53102_MOESM5_ESM.xlsx-MIssense_Mutation_Fixed-Unnamed_8
Caption: Supplemental file S4

Genes (284): CACNA1B, BAIAP3, FIZ1, MAN2B2, NEURL1, UFL1, UNG, OGFOD2, CHCHD3, PPP1R37, SIAH2, ATP6V1G1, RUNDC3A, SRRM3, EME2, HAPSTR1, HMGCLL1, SELPLG, DEF8, RAB24, SUN1, SULT2B1, OGG1, CELSR1, CBFA2T2, PRXL2C, MFAP2, MT1X, DHX8, LENG9, PLCB3, HS3ST3A1, ZNF503, ECM2, CCHCR1, SPP2, PDZD8, SUCLG1, EPB41L4B, IMPG2, PRG2, SIX5, RYR1, IRF2BPL, IFIT5, PANK2, SMTNL2, SLC32A1, FLNC, SENP7, TKTL2, SCARF2, ZNF385A, IQCE, HOXD13, ABCB5, IFT122, ETV2, PLEC, GCKR, SPTBN4, NHERF2, SOX9, MCOLN1, CDHR5, PLBD2, CLTB, GRM6, SH2B2, CYCS, SVEP1, ZNF235, ICA1, ASCL4, RPS19BP1, SSBP4, TTC21A, RBMS2, SCIN, NUPR2, NOL11, PLCB2, RGS22, CWH43, EPS8L1, CCDC91, ZNF532, DBH, PLVAP, MT-ND5, MAGEE2, NPFFR1, LRP3, LTBP4, C1orf198, HELZ, GALC, PLK3, MYO16, PROSER3, UGGT1, FITM1, RPGRIP1L, BIRC6, SCRIB, MYG1, SOHLH1, HJURP, DHH, TRIO, TCEA2, SIGLEC15, SDS, DRAM1, CPD, PTBP1, MIDEAS, ELK1, ETV4, AMFR, SOX2, PRUNE2, MROH1, ELAVL3, TRADD, MAST1, SHANK3, RPUSD3, PLEKHB1, FCGRT, MAGI1, PRRC2A, EHMT2, KCNS3, CLEC4E, LIG4, IARS1, C1QTNF8, JMY, KIF21B, LRFN5, JAKMIP3, DDX60L, GABRA6, POFUT1, SPHKAP, APOBR, OBSCN, SNRK, SPMIP6, POLI, TROAP, HACD2, ZNF646, IQGAP3, NDRG4, YDJC, HGH1, GADD45G, APCDD1L, CPZ, USP36, PPM1K, SLC19A3, NIPA1, C1QL1, TMCC2, INTS1, MAP4K5, COL5A3, PTF1A, MON1B, GK2, NUMBL, GABRA3, SLC2A4, MRPS28, SERPINI1, TTC4, RCC1L, MYO1G, MT-ATP6, SPATA16, TNIP2, BCO1, CRACDL, TSGA10IP, TTLL10, HSDL1, LLGL2, MAST2, BRAT1, ZFYVE9, CACNA1H, TYSND1, SCRN3, SPAG1, SACK1A, FASTK, RPS6KA2, ADCY5, CLPTM1L, PTPRN, GNPTG, HDAC11, ADAMTS7, PLCD3, PLXND1, OCRL, HMX3, TAAR2, MARCKSL1, EVC2, SIGIRR, RHOQ, DACT2, YIPF2, TF, GRM1, UBE2M, IL12RB1, GAS2L1, COQ8A, MYO7B, RPH3A, SNX18, PDCD2L, NOVA2, SLC16A11, CDS1, GDPD4, RNFT2, BBS2, OLIG3, SIRT2, GDF7, RAD54L, SLC15A3, PRSS16, ARL4C, MRPS30, MBD4, MEGF8, GBX2, FBXL16, AFF1, CYP1A2, RADIL, HHIPL1, SWT1, KLHL11, TBC1D32, ALPK2, SNED1, SOCS3, KCNK13, CLPTM1, PEDS1, TTC17, FSCN1, AMHR2, NUBP2, AGGF1, TPPP, RHOU, TCF25, CAPN15, ASB16, RAB11FIP1, RWDD3, OPLAH, WDR74, LAG3, PKD2, PCDH7, DVL1, CSNK1G2, COL19A1, SYNE4, ARIH1, TKFC, CTLA4, GALK1, NUP210
Column: 41598_2019_53102_MOESM5_ESM.xlsx-MIssense_Mutation_Fixed-Unnamed_14
Caption: Supplemental file S4

Genes (170): TBKBP1, PSAPL1, SELL, OCRL, SZT2, PAX7, NEURL1, AK5, TMEM210, IRAK3, TBC1D2, SCNN1A, TSPAN11, DCHS2, EPAS1, RNF39, SHD, CHST8, MYBBP1A, MCUR1, ADAMTS7, ERGIC3, PIK3C2G, MYO18B, HNRNPD, ABCC11, GTPBP1, FOXP1, GFRA4, TAP1, JAKMIP3, OR5K4, ZNF532, CDADC1, USO1, KLHL27, PRDX3, USP29, SCRIB, SGIP1, EPHB4, CDPF1, LIPE, FER1L6, BMERB1, CADM2, GHRL, TMEM184A, DHRS7B, HPS1, SYBU, CD207, CIAO1, FSCB, PANK1, FAM114A1, CLPTM1L, L2HGDH, CAPNS1, DDB1, C1orf87, DTX1, ABCC9, ABHD1, NUP210, CCDC63, HOXA3, ADGRD2, SLC15A5, CAMSAP3, DPPA4, ITPR2, NOTCH1, EFL1, TSR3, HHIPL1, DYTN, OBSCN, FAM135A, TESPA1, EIF2B5, STIM2, MAGEB10, RNF103, ARHGEF10, EIF4G1, SYNJ1, MYLK2, ZSCAN26, PRKD3, AOAH, MEGF8, MAP9, IQGAP2, SCN3A, ZNF280D, KDM2B, ACOX2, FBXO43, FAM13A, HTRA3, SLF2, WHR1, SLC25A22, ABHD12B, SETD1B, ANO4, DYRK1B, ALDH1B1, NME6, WBP11, C16orf90, WDR93, PGM3, FAM184B, MGAT5B, CCHCR1, HERPUD1, TDG, FOXF1, KIF1A, LAMB1, PGRMC2, CCDC154, TTLL6, GATB, MEN1, POLI, TBCE, ATP6V1B1, MYO7A, ANO7, GPR62, XKR5, SYT2, TIA1, CDC42BPG, CREB3, CUBN, ECT2L, DDX18, NINL, NCR2, DGLUCY, TBATA, RNF135, PTAR1, CNTLN, SWT1, VAV1, PABPC4, PHKA1, RBM22, CASTOR1, KDSR, ENTPD2, CCL19, CORO2B, CYBC1, SLC22A10, MLLT6, MTFR1, ERI2, GSTM4, RELL2, INHBC, HSD17B13, PKP3, SBDS, CACNA1C
Column: 41598_2019_53102_MOESM8_ESM.xlsx-Total_LOF-Unnamed_3
Caption: Supplemental file S7

Genes (124): CCDC61, PTH, SULF2, C1QTNF5, GOLT1A, PUS10, RELCH, INTS4, SDCCAG8, ZNF516, ANXA6, ZAN, NEIL1, AADACL2, GALNT17, CRYZ, ELAVL1, MATN4, MORC4, AZIN2, MYO1E, CACNA2D4, PGRMC2, CRTAC1, ADSS1, MPP2, NCF1, HMCN2, SMS, CAMSAP3, RNF135, NWD1, ARGFX, CLIP2, ATAD2, KLRK1, C1QL1, BBX, TAOK2, OGFR, ANKDD1A, LTBP4, HCST, TMEM245, OAS3, FREM3, CPD, AHSG, LRP2BP, FBN2, SRC, SECISBP2L, PTOV1, HDGFL1, BHLHA15, CPZ, PRKCB, TBL2, ESYT3, CTLA4, SDR9C7, KBTBD12, CHST8, PLXDC1, RYR1, IRAK3, DNM1, RNPEP, FAM3C, RNASE4, CEP85, RUNX2, PPFIA3, NOVA2, GPR143, RBM26, ZFYVE28, UBQLN1, C8A, TPPP, SH2B2, CDKL2, PLD3, ZNF25, RIMS1, NCR1, CLASRP, SPMIP8, SEZ6L2, KDR, THRB, IGF2BP3, DAGLA, EIF3A, OBSCN, CYFIP1, ADCK2, MAGI1, TPCN2, ZNF572, BRF2, VMA12, DST, TBC1D2, PRSS48, PTP4A1, SHROOM2, HYPK, ALX3, NPHS1, SLC12A5, RAD23A, NAE1, CMAS, TUBGCP3, SKA2, TNNT2, SNRNP27, AEBP1, HGFAC, GLTP, CACNA1I, CUBN, PWP1
Column: 41598_2019_53102_MOESM8_ESM.xlsx-Total_LOF-Unnamed_12
Caption: Supplemental file S7

Genes (297): MUC5AC, CPZ, GIPR, DNMT3B, RYR1, PAXIP1, SPAG17, ZC3H18, MCF2L2, USP28, CAPN7, MAPK12, ZKSCAN4, MARK4, RAD54L, UBE2N, COL7A1, KCNH4, NUP214, HSDL1, MIA3, SLC15A3, PTPN21, TRPC3, ATP2B1, ADAMTS16, ZNF112, NEURL1, ADCY7, SOX11, PAK4, NOTCH2, ZG16, DNAH3, CPNE2, TMEM132C, RBAK, PDE9A, ATP8B3, ZSWIM9, NPC1L1, ASTL, NBN, KCNQ3, VPS9D1, MYO7A, SAV1, ITFG1, LONP1, TMEM120A, MAN1C1, ZNF281, MRPL13, BRD3, GRIN2A, CEP152, LRCH4, TFPT, CSMD1, QRICH2, LRRC8E, MGAT5B, DDX54, DAXX, RBM10, CLEC4A, LBH, MEN1, CATSPER2, ALMS1, FLNA, TG, FBXO46, ABTB3, HDAC5, ITPR1, ASIC5, PLAC1, EPHA10, RADIL, MINDY2, ABHD1, SP2, CACNA2D2, SPAG1, MYO7B, ANXA10, CDHR5, UNG, CCDC142, TBC1D32, ARNT, TBATA, FBXO10, CACNA2D4, STPG2, DKK4, PRSS16, CST6, ADCY5, TNS4, IPO11, HIP1R, ZNF653, MELTF, MYH8, MRPL3, NTN1, HOMER3, SOCS1, WHR1, CELF5, MYO15A, SLC1A6, PATL2, ITGA2B, ANKRD54, PAOX, SLC7A6, NLRP1, GDF7, RAP1GAP, HSPG2, PTPRM, OTX1, THSD7A, USP24, CDC42EP1, SI, PRXL2B, CARNS1, TTC21B, BACE1, KIF18B, ADCY1, CUL4A, MATK, OR2S2, SLC25A22, ARHGEF37, ACAP1, TTC39B, NWD1, RAB44, BAZ2B, C4orf17, CRLF1, PLXNC1, NAA60, FAS, NIBAN3, RIOK2, OVGP1, ZAP70, NIBAN2, SLC2A12, ANKK1, TLK2, VPS39, SH3TC1, ELN, DNAJC13, PPP1R37, GYG2, SOX30, EIF3G, CRNN, MYO1G, RET, MEGF11, FANCM, FBXL16, CNTN5, SLC2A9, GOLGB1, SLC7A13, CPNE1, TRADD, HOXA10, CD207, ADGRG1, GZF1, GLIS1, HDAC2, ENPP1, CDC73, SMARCB1, KLK4, LLGL2, KCNK2, PRDX4, ZDHHC5, RFX6, HECW1, TACR2, FLII, TIGD1, MGMT, SRRM1, ATP6V1G1, RNFT2, ANK2, PNPLA8, AVPR1B, INTS1, ST6GAL2, PTCD3, SCRIB, CERS2, EPHB4, CD72, ANKMY1, HUWE1, VPS50, MATCAP1, LRP5, TMEM214, NFKBID, NEBL, WBP11, FTSJ1, POLB, OCRL, TTC9, MDN1, NTN5, SLC5A5, SON, ZNF555, HRH2, ZNF831, NUDT9, CARS1, ITIH2, ISM2, RXFP3, SLC16A11, HPCA, ITGB2, AKAP12, FBXL14, IPO9, SOWAHA, ASAP3, ENDOV, RLIG1, FN1, IFI44, DIAPH2, DNAH14, METTL21C, ZNF821, LRRC75B, PC, JCAD, SLC30A5, SRSF9, TMEM52, TMEM219, COL18A1, WSCD2, ZSCAN30, SLC2A10, CLIC3, HHLA1, ALOX15B, ABCA13, LCK, PRKAG2, SLC4A1AP, C18orf63, TTC21A, DPP7, FLT4, PDGFRB, EDEM1, RNPS1, NPAT, SAMD4B, FRMD7, FAM184B, XRN1, MAP1A, S100A10, MEI4, MCOLN1, ATP10D, ACTN4, PLA2G2C, PRRC2A, INAVA, FAM221A, CHRNE, KIF1A, ANO9, TANC1, LRRN4
Column: 41598_2019_53102_MOESM8_ESM.xlsx-Total_LOF-Unnamed_20
Caption: Supplemental file S7

Genes (33): CERS2, SLC4A1AP, SAMD4B, USP28, CLEC4A, CACNA2D2, JAKMIP3, IPO11, FN1, SLC2A10, HSDL1, MELTF, SLF2, CACNA2D4, AK5, TSR3, ARNT, EIF3G, KIF18B, CRLF1, SPAG17, ADCY5, MRPL3, PLXNC1, HUWE1, PKP3, RADIL, SLC7A6, DIAPH2, EIF2B5, TBATA, SLC2A9, FAM221A
Column: 41598_2019_53102_MOESM8_ESM.xlsx-Fixed_LOF-Unnamed_3
Caption: Supplemental file S7

Genes (27): OCRL, LONP1, TMEM132C, TUBGCP3, MYO1E, ACTN4, CACNA1I, VMA12, SH2B2, TPPP, NTN5, CDC42EP1, RNFT2, TTC21A, INTS4, CPZ, SLC1A6, ANKRD54, MYO1G, ITFG1, SPAG1, FBXL16, ALX3, CMAS, CLIP2, SOX30, MCOLN1
Column: 41598_2019_53102_MOESM8_ESM.xlsx-Fixed_LOF-Unnamed_9
Caption: Supplemental file S7

Genes (83): PRSS16, GLIS1, SRRM1, THSD7A, KIF1A, TMEM219, LRRC8E, NUDT9, MAP1A, TG, KCNH4, HDAC5, FLII, PRRC2A, HRH2, ANKRD54, LRP5, TTC39B, FBXO46, NWD1, ADCY7, LLGL2, HECW1, FLNA, CAPN7, PTPN21, MGMT, SCRIB, ARHGEF37, GRIN2A, LRCH4, PRKAG2, COL7A1, PAOX, DKK4, NPC1L1, SP2, MINDY2, SOCS1, GDF7, VPS9D1, NIBAN2, CPNE1, ZC3H18, PTPRM, NPAT, PDGFRB, EDEM1, MATK, SLC25A22, FRMD7, PC, ATP2B1, JCAD, TTC21B, NIBAN3, NFKBID, VPS39, SOWAHA, ZNF281, BRD3, DNMT3B, CEP152, TTC9, MEGF11, OTX1, HSPG2, SLC15A3, FAS, RBM10, TRPC3, RAD54L, MYO7A, LBH, NBN, NEURL1, HDAC2, HOMER3, GOLGB1, PPP1R37, SLC16A11, ZDHHC5, NTN1
Column: 41598_2019_53102_MOESM8_ESM.xlsx-Fixed_LOF-Unnamed_14
Caption: Supplemental file S7

Genes (64): CASP9, MERTK, NPNT, HAL, SCN10A, ACTN2, GPSM3, BNIP3, IQGAP2, IWS1, ENTPD3, AMDHD1, CCS, CXXC5, MSTN, AGER, VDAC3, ACSF3, SCML4, SEC63, SEMA3D, COX4I2, SCEL, NTRK2, GRIA2, EPB41L3, MRPL13, MMS22L, ABCA13, CKM, S100Z, F2RL1, PPIC, FANCA, NALCN, SQLE, DPEP1, STING1, PKHD1, RNF5, TUBA8, NAALADL2, COX4I1, XPO4, DISC1, OCLN, COL14A1, EDN3, NAIP, MEIS1, EBF1, EGFL8, MARVELD2, PDE3A, PRRT1, DHRS3, MCEE, PCCA, SAP18, SPIRE2, BICD1, CHRNB3, NDRG1, LCORL
Column: 41598_2019_53102_MOESM11_ESM.xlsx-Sheet1-GENE
Caption: Supplemental file S10

Genes (14): HMGA2, PDK4, ACTN3, LASP1, PON1, COX4I1, SDHAF3, COX4I2, DMRT3, CKM, ACTN2, MSTN, PROP1, ZFAT
Column: 41598_2019_Article_53102.nxml--Gene

Paper: PMC6853925 (part 8 of 8)
